Paper: PMC11754497
Gene lists read by software from the paper's tables and supplementary files (Rummagene). Names were converted to human gene symbols, whatever the organism studied; row order is not kept.

Column: main.nxml-Table_2-Gene
Genes (6): CPN1 HOXB13 NEURL2 PIPOX SLC19A3 VAV3
